Gene lists read by software from the paper's tables and supplementary files (Rummagene). Names were converted to human gene symbols, whatever the organism studied; row order is not kept.

Genes (64): ADCY1 ALCAM ASAP2 BCL11B BTK CASP3 CCR7 CD28 CD36 CD4 CSK CTLA4 CXCR5 CYCS CYTH4 FN1 GRK6 HRAS IFNAR2 IGLL1 IL1R1 IL2RB IL7R IRF7 ITGA1 ITGA2B ITGA3 ITGA4 ITGA5 ITGA6 ITGB1 ITGB3 KLHL6 LAT2 LCK LEF1 MAPK13 MAPK8 MX1 MYLK N4BP1 NLRC3 OASL OSMR PAG1 PDE4D PIK3C2B PLAU PLCB1 PLCB4 PLCG2 PTPN7 SOX4 STAT1 SYK TCF7 TEC TICAM1 TLR7 TRAF1 TRIM13 VAV3 WDFY4 ZAP70
Column: mmc1.xlsx-Hoja1-Gene

Genes (28): BTK CASP3 CCR7 CD7 CSK CTLA4 ERMAP HRAS IL1R1 ITGA4 ITGA5 ITGA6 ITGB1 ITGB2 LAT2 LCK LIMS2 MAPK8 N4BP1 NFATC1 NLRC3 PAG1 PDCD10 PLCG2 TEC TICAM1 TRIM13 ZAP70
Column: mmc5.xlsx-Hoja1-Gene

Paper: PMC13524476
